Paper: PMC13541597
Gene lists read by software from the paper's tables and supplementary files (Rummagene). Names were converted to human gene symbols, whatever the organism studied; row order is not kept.

Column: mmc2.docx-2-Gene
Genes (9): AKT1, EGFR, HSP90AA1, TP53, STAT3, SRC, PIK3R1, PIK3CA, TNF
